Paper: PMC8658795
Gene lists read by software from the paper's tables and supplementary files (Rummagene). Names were converted to human gene symbols, whatever the organism studied; row order is not kept.

Column: molecules-26-07329.nxml--Unnamed_0
Caption: The sequences of primers used for qRT-PCR were as listed in **Table 1**  Primers for interferon-induced genes and genes of histone methyltransferases, histone deacetylases and DNA methyltransferasesRPL27IFNB1IRF9OAS1GASSTINGHDAC1HDAC2HDAC3DNMT1DNMT3ADNMT3BSUV420H1SUV420H2SUV39H1SUV39H2
Genes (15): DNMT1, DNMT3A, DNMT3B, HDAC1, HDAC2, HDAC3, IFNB1, IRF9, KMT5B, KMT5C, OAS1, RPL27, STING1, SUV39H1, SUV39H2
